Source: Rummagene, which extracts columns of genes from supplementary tables. Genes are given as human symbols even where the study used another organism, and not in the table's order.

Genes (5): IL17A IL6 IL7 TNFRSF11B TNFSF11
Column: v1.xml-Table_1-Cytokine

Paper: PMC4966811
